Paper: PMC4746660
Gene lists read by software from the paper's tables and supplementary files (Rummagene). Names were converted to human gene symbols, whatever the organism studied; row order is not kept.

Column: srep21384.nxml--Gene
Caption: 0.01 (decimal scale) OU. NGS data showed that she possesses biallelic missense USH2A variants (**Table 2**)  The list of putative disease-causing variants identified in IRD probandsUSH2APRPF31SEMA4ARPGRLCA5TULP1
Genes (6): LCA5, PRPF31, RPGR, SEMA4A, TULP1, USH2A
